Gene lists read by software from the paper's tables and supplementary files (Rummagene). Names were converted to human gene symbols, whatever the organism studied; row order is not kept.

Genes (65): ADAP1, AKAP3, AP4B1, ARMC7, ASPN, BCL2L15, CCND2, CD81, COMMD7, COX19, CRLF2, CSTF1, CTSD, CTU1, CYP2W1, DCLRE1B, DYRK4, ECM2, EPN1, FGF23, FGF6, FOXM1, GALNT8, GGA3, GPER1, HIPK1, IARS1, INTS1, ITFG2, JPT1, KCNA1, KCNA6, KLK14, LSP1, LYSMD3, MAFK, MBLAC2, MIF4GD, MRPS7, NACA, NDUFA9, NLRP9, NRIP2, NT5C, NUP85, OMD, PNPLA7, POLR3G, PTGES3, PTPN22, RHNO1, RIPOR2, RSBN1, SYN3, SYT6, SYT8, TIGAR, TMEM184A, TNNI2, TNNT3, TRPM5, TSPAN32, TULP3, VSTM1, ZNF484
Column: 12711_2018_444_MOESM2_ESM.docx-0-Gene
Caption: candidate genes that significantly influence direct genetic effects on BW are in Additional file **2**  Additional file 2. Potential candidate genes for direct genetic effects on body weight recorded at birth (BW0), at 2 to 3 months of age (BW23) and at 13 to 14 months of age (BW1314)

Paper: PMC6366057
